Paper: PMC8920922
Gene lists read by software from the paper's tables and supplementary files (Rummagene). Names were converted to human gene symbols, whatever the organism studied; row order is not kept.

Column: main.nxml--Target
Caption: See Primer List in **Table 1**  Primer listSOX 2NANOGKLF4PAX6OTX1DCNIGF2GATA2SOX7SOX17GAPDH
Genes (10): OTX1 GAPDH PAX6 KLF4 GATA2 IGF2 NANOG SOX17 SOX7 DCN
